Gene lists read by software from the paper's tables and supplementary files (Rummagene). Names were converted to human gene symbols, whatever the organism studied; row order is not kept.

Genes (118): RIPK1, CYP11A1, ABCC9, FRS2, SDHA, HRNR, MRPL15, KISS1R, FGFR3, EEF1A1, ERBB2, MTDH, GATA4, CD82, ITGB1, CDC42, POLR2K, ADH1A, DOK1, LDHA, IVL, MRPL4, PSMD2, ABCB1, MRPS30, TRPC5, FZD5, ELK1, PRPF3, FGF9, ARF6, DCT, RANBP1, ANAPC1, DICER1, EPCAM, CXCL13, ALDH9A1, RAB13, BARD1, TAC1, BLZF1, CASP7, SF3A2, HDC, FGFR2, FTL, NOC2L, BID, DUSP1, PSMC5, CYP19A1, RPS10, BIRC5, SNRPA1, CYC1, HLA-DQA1, USF1, MEF2A, CHEK2, PIK3R5, S1PR2, GSTP1, RPL26L1, POU4F1, KRT14, CD24, HEXA, CUL4A, GTF2I, SF3B4, CCKBR, TSG101, POSTN, TPP2, RBM10, IGF1R, RHO, ABCB11, FTH1, CD47, TSC2, GPBAR1, TLR5, NEUROD1, AP2S1, PKN2, ADAM10, RPL28, CASC3, CSTB, PIGR, ABCB5, FIBP, NANOG, TYR, ENPP1, HOXC6, PLCB4, MRPL21, UCHL1, SFN, FAM162A, ITGB7, CDC23, TGFBR1, CACNB2, TRIOBP, IL1RAP, DMRT1, BDKRB2, DTX3L, ADRA1B, CTSB, HTR7, DOK7, CP, ADCYAP1
Column: DataSheet_2.xlsx-Supplementary_Data_1-Supplementary_Data_1_The_121_exosome-related_genes_were_obtained_from_ExoBCD_database

Genes (120): BID, TRPC5, CYP11A1, TYR, PRPF3, TSC2, DMRT1, CDC23, PSMD2, ALDH9A1, KISS1R, NANOG, RAB13, RPS10, CTSB, RIPK1, CUL4A, NEUROD1, SDHA, BLZF1, DOK1, HLA-DQA1, BIRC5, GSTP1, MRPS30, FIBP, FGF9, CHEK2, GTF2I, GATA4, BARD1, TGFBR1, ABCC9, TAC1, HEXA, MEF2A, PIGR, ANAPC1, FTH1, DTX3L, BDKRB2, DUSP1, IL1RAP, ERBB2, IVL, TSG101, FRS2, CYP19A1, USF1, GPBAR1, POU4F1, CDC42, CASC3, IGF1R, NOC2L, SFN, RHO, RANBP1, ABCB11, MRPL15, CD82, FTL, ADCYAP1, S1PR2, ENPP1, CACNB2, PSMC5, FZD5, DCT, LDHA, SNRPA1, TPP2, SF3B4, EDIL3, ITGB1, MTDH, UCHL1, PLAU, HDC, HOXC6, ABCB1, TLR5, FAM162A, EPCAM, TRIOBP, DICER1, ADH1A, CASP7, RBM10, POLR2K, CCKBR, FGFR2, EEF1A1, CD47, ARF6, RPL26L1, SF3A2, ITGB7, HTR7, ELK1, POSTN, DOK7, CSTB, CYC1, CP, KRT14, CD24, AP2S1, MRPL21, FGFR3, CXCL13, RPL28, MRPL4, PLCB4, ABCB5, PKN2, ADAM10, HRNR, PIK3R5, ADRA1B
Column: DataSheet_2.xlsx-Supplementary_Data_1-Unnamed_4

Genes (97): DOK7, RBM10, TRPC5, PRPF3, ITGB1, PIGR, TGFBR1, HRNR, FGFR3, NEUROD1, FRS2, CCKBR, BIRC5, CTSB, RPS10, DCT, ABCB1, FTL, ADH1A, CDC23, RPL26L1, CASP7, SFN, PLCB4, UCHL1, FTH1, TSC2, HEXA, PLAU, CASC3, RHO, ITGB7, PSMC5, CACNB2, PKN2, DTX3L, BDKRB2, HTR7, IL1RAP, CD24, ANAPC1, IVL, CHEK2, EPCAM, ALDH9A1, DUSP1, GTF2I, NOC2L, MRPL15, ERBB2, PIK3R5, HOXC6, LDHA, RPL28, RANBP1, CYP19A1, CYP11A1, GATA4, MRPS30, RIPK1, CYC1, ADAM10, CUL4A, IGF1R, ENPP1, EEF1A1, SDHA, FZD5, POU4F1, MRPL4, TLR5, ADRA1B, SNRPA1, TRIOBP, ADCYAP1, ELK1, MEF2A, CXCL13, HDC, CD82, TYR, GPBAR1, AP2S1, PSMD2, NANOG, ABCC9, CP, POSTN, MRPL21, MTDH, SF3B4, ARF6, FGFR2, TPP2, CD47, ABCB11, BARD1
Column: DataSheet_2.xlsx-Supplementary_Data_2-Supplementary_Data_3_Information_summary_of_exosome-associated_lncRNA_p_0_05_and_Cor_0_4

Paper: PMC10884316
